Paper: PMC5848065
Gene lists read by software from the paper's tables and supplementary files (Rummagene). Names were converted to human gene symbols, whatever the organism studied; row order is not kept.

Column: main.nxml--Force
Caption: displacement-controlled loading cycles at increasing levels of in-plane drift were imposed, as summarised in **Table 8**  In-plane loading cycles≈ 0.15 Fmax≈ 0.30 FmaxF1F2F3F4F5F6F7F8F9F10F11F12F13F14F15F16F17F18F19
Genes (11): ATP5PF F10 F11 F12 F2 F3 F5 F7 F8 F9 MAMLD1
